Source: Rummagene, which extracts columns of genes from supplementary tables. Genes are given as human symbols even where the study used another organism, and not in the table's order.

Genes (7): CYP1A2, CYP2B6, CYP2C19, CYP2C8, CYP2C9, CYP2D6, CYP3A4
Column: srep25659.nxml--Cytochrome_P450Isoforms
Caption: specific inhibitors or NSC23925b. The substrate-CYP450 enzyme reactions and reference inhibitors are shown in **Table 3**  Comparison of inhibitive potentials IC50 between NSC23925b and reference inhibitors on cytochrome P450s (CYP1A2, 2B6, 2C8, 2C9, 2C19, 2D6, 3A4)NSC23925bCYP1A2CYP2B6CYP2C8CYP2C9CYP2C19CYP2D6CYP3A4

Paper: PMC4860631
